Paper: PMC8289279
Source: Rummagene, which extracts columns of genes from supplementary tables. Genes are given as human symbols even where the study used another organism, and not in the table's order.

Column: fonc-11-679095.nxml--Target_molecule
Caption: analysis. The combination of these factors would provide further reliable predictions of treatment efficacy. **Table 1**  Representative antibodies for immunohistochemical investigation of human cancer immunityβ2mCD3CD4CD8CD20CD56CD163FOXP3Granzyme BHLA class I (A, B, Cw)HLA class I (B, Cw)HLA class I (A)HLA class II (DR)IDO-1MLH1MSH2MSH6PD-1PD-L1PMS2TapasinTIA-1
Genes (12): CD163, CD274, CD4, CD8A, FOXP3, IDO1, MLH1, MSH2, MSH6, NCAM1, PMS2, TIA1
